Paper: PMC10002510
Gene lists read by software from the paper's tables and supplementary files (Rummagene). Names were converted to human gene symbols, whatever the organism studied; row order is not kept.

Column: ijms-24-04810.nxml--Gene
Caption: amplification (95 °C for 15″, appropriate annealing temperature for each target, as detailed in **Table 1**)  Specifications of primers used for the gene expression analysisGAPDHRUNX2COL1A1ALPLSP7
Genes (5): RUNX2, SP7, ALPL, GAPDH, COL1A1
